Paper: PMC12828202
Gene lists read by software from the paper's tables and supplementary files (Rummagene). Names were converted to human gene symbols, whatever the organism studied; row order is not kept.

Column: main.nxml-Table_II-Variable
Genes (6): CD2AP CD6 CYRIB INSR MIER1 PDGFB
